Paper: PMC6194252
Gene lists read by software from the paper's tables and supplementary files (Rummagene). Names were converted to human gene symbols, whatever the organism studied; row order is not kept.

Column: RMB2-17-369.nxml--Gene_protein_name
Caption: set are all involved in fibrogenesis. This is in stark contrast to only three (CDKN**2**)  Summary of compiled findings regarding mutation and expression of the cancer driver genes in endometriosis and fibrogenesisTP53PTENARID1APIK3CAKRASPPP2AR1ALKBRAFCDKN2AFGFR3GNAQNF1NF2NOTCH1NRAS
Genes (11): ARID1A, BRAF, CDKN2A, FGFR3, GNAQ, KRAS, NF1, NF2, NOTCH1, NRAS, PTEN

Column: RMB2-17-369.nxml--Gene
Genes (14): ALK, ARID1A, BRAF, CDKN2A, FGFR3, GNAQ, KRAS, NF1, NF2, NOTCH1, NRAS, PIK3CA, PTEN, TP53
